Paper: PMC3772023
Source: Rummagene, which extracts columns of genes from supplementary tables. Genes are given as human symbols even where the study used another organism, and not in the table's order.

Column: pone.0073484.s002.xlsx-TableS1-Table_S1_The_comparison_of_our_dataset_with_the_genes_identified_in_the_other_different_study
Caption: analyses of cancer genomes, as they would shed new lights on the cancer biology (**Table S1**)  The comparison of our dataset with the other different study. We provided the comparison of our dataset with the genes identified in the other different study with transcriptome and epigenome data in lung cancers.(XLSX)  Click here for additional data file
Genes (1060): A2M, ABCA1, ABCG1, ABL1, ACD, ACE, ACHE, ACTN4, ACVR1, ACVR1B, ACVR2A, ACVR2B, ACVRL1, ADA, ADAM10, ADAM17, ADAM8, ADAM9, ADCY1, ADCY2, ADCY3, ADCY4, ADCY5, ADCY6, ADCY7, ADCY8, ADCY9, ADCYAP1R1, ADIPOQ, ADM, ADNP, ADORA1, ADORA2B, ADRA1A, ADRA2A, ADRA2B, ADRA2C, ADRB2, AGAP2, AGRN, AGT, AGTR1, AGTR2, AHSG, AIMP1, AKAP5, AKT1, AKT1S1, AKT2, ALOX12, ALS2, ALX1, AMOT, ANAPC2, ANG, ANGPT1, ANGPT4, ANGPTL3, ANXA1, ANXA3, AP2S1, APBB1, APC, APLP1, APOA1, APOA2, APOA4, APOB, APOE, APOH, APP, AR, ARF6, ARHGDIA, ARHGEF11, ARHGEF2, ARNT, ARRB1, ARRB2, ASCL1, ASCL2, ATF1, ATF5, ATG5, ATM, ATOH1, ATP2A2, ATP2B2, ATP7A, AVP, AVPR1A, AXIN1, AXIN2, AZU1, B4GALT1, BAK1, BAMBI, BAX, BAZ1B, BBS4, BCAR1, BCL10, BCL2, BCL3, BCL6, BCL9L, BCOR, BDKRB1, BDKRB2, BIRC7, BLM, BMI1, BMP10, BMP2, BMP4, BMP6, BMP7, BMPER, BMPR1A, BMPR2, BPTF, BRAF, BRCA1, BRCA2, BRD7, BTG1, BUB1B, C1QTNF2, C3, C3AR1, C5, C5AR1, C6, CACNA1A, CADM1, CALCA, CALR, CAPRIN1, CAPRIN2, CARD11, CARM1, CARTPT, CASP3, CAT, CAV1, CAV2, CAV3, CBY1, CCDC88A, CCK, CCKAR, CCKBR, CCL11, CCL2, CCL24, CCL26, CCL5, CCN2, CCNB1, CCND1, CCND2, CCR2, CD24, CD27, CD276, CD28, CD36, CD38, CD3E, CD4, CD40, CD40LG, CD44, CD74, CD80, CD81, CDC20, CDC42, CDC6, CDH1, CDH13, CDH2, CDK1, CDK2, CDK5, CDK5R1, CDK5RAP1, CDK7, CDKL5, CDKN1A, CDKN1B, CDKN1C, CDKN2A, CDKN2B, CEBPA, CEBPB, CELA1, CENPE, CENPF, CEP43, CERK, CHD7, CHD8, CHRM1, CHRNA3, CHRNB2, CHST11, CHUK, CIDEA, CIITA, CIT, CITED1, CITED2, CLIP3, CLN3, CLN8, CLSPN, CLTC, CNR1, CNTF, COL1A1, COL2A1, COL3A1, COL4A3, CORO1A, CREB1, CREB3, CRHR1, CRYAA, CSF1, CSF2, CST3, CTCF, CTNNA1, CTNNB1, CTNNBIP1, CX3CL1, CX3CR1, CXADR, CXCL8, CXCR4, CYLD, CYP27B1, DAB2, DAB2IP, DAG1, DAXX, DDR1, DGKD, DGKE, DGKG, DGKH, DGKI, DGKQ, DGKZ, DICER1, DKK1, DLC1, DLL1, DLX1, DLX2, DLX5, DNAJA3, DNMT1, DNMT3B, DPP4, DRD1, DRD2, DRD3, DRD4, DRD5, DSCAM, DTX1, DUSP1, DUSP19, DUSP3, DUSP6, DVL1, DVL2, DVL3, DYNLT1, E2F1, ECE1, EDN1, EDN2, EDN3, EDNRA, EDNRB, EFNA1, EGF, EGFR, EGR1, EIF2AK3, ELANE, ELF3, ENG, ENPP1, EP300, EPB41L5, EPHA2, EPHB2, EPO, ERBB2, ERBB3, ERBB4, EREG, ERN1, ERN2, ERRFI1, ESR1, ESR2, ETS1, F2, F2R, F3, F7, FAS, FASLG, FBXO5, FCER1A, FGD4, FGF1, FGF10, FGF19, FGF2, FGF4, FGF7, FGF9, FGFR1, FGFR2, FGFR3, FKBP1A, FKBP4, FLNA, FLT1, FOXA1, FOXA2, FOXA3, FOXB1, FOXC1, FOXC2, FOXD1, FOXD2, FOXD3, FOXD4, FOXE3, FOXF1, FOXG1, FOXH1, FOXJ1, FOXL1, FOXL2, FOXM1, FOXN4, FOXO1, FOXO3, FOXO4, FOXO6, FOXP1, FOXP2, FOXP3, FOXP4, FOXQ1, FOXS1, FRS2, FRZB, FST, FSTL3, FURIN, FYN, FZD1, FZD10, FZD2, FZD3, FZD4, FZD5, FZD6, FZD7, FZD8, GABBR1, GAS1, GATA4, GATA6, GBX2, GCLC, GDF2, GDNF, GH1, GHR, GHRH, GHRHR, GHRL, GHSR, GIMAP5, GIPC1, GIPR, GJA1, GLI1, GLI2, GLI3, GNA13, GNAI2, GNAI3, GNAO1, GNAQ, GNAS, GPAM, GPC3, GPR65, GPX1, GREM1, GRIN2A, GRIN2B, GRK2, GRM4, GRM5, GSK3A, GSK3B, GTPBP4, HAND1, HAND2, HBEGF, HCRT, HDAC1, HDAC2, HDAC3, HDAC4, HDAC5, HDAC6, HDAC7, HDAC9, HELLS, HES1, HES5, HEY2, HHEX, HIF1A, HINFP, HIPK2, HIPK3, HMGB1, HMGB2, HMOX1, HNF1A, HNF1B, HNF4A, HOPX, HOXA13, HOXA2, HOXA5, HOXA7, HRAS, HSF4, HSP90AA1, HSP90AB1, HSP90B1, HSPA2, HSPA5, HSPD1, HTATIP2, HTR1B, HTR2A, HTR2B, HTT, ICAM1, ID2, ID3, IFNB1, IFNG, IFNL1, IGBP1, IGF1, IGF1R, IGFBP3, IGFBP5, IGHMBP2, IHH, IKBKB, IKBKG, IL10, IL12A, IL12B, IL17F, IL1A, IL1B, IL2, IL23A, IL23R, IL26, IL31RA, IL4, IL5, IL6, IL6R, IL6ST, ILK, ING4, INHA, INHBA, INHBB, INPP5D, INPP5J, INPPL1, INS, INSL3, INSR, IRAK1, IRAK2, IRAK3, IRF4, IRS1, IRS2, ITCH, ITGA5, ITGAV, ITGB1, ITGB2, ITGB3, JAG1, JAG2, JAK2, JARID2, JMJD6, JUN, JUNB, JUP, KAT2A, KAT2B, KAT5, KAT6A, KAT6B, KAT8, KDM1A, KDR, KISS1R, KIT, KITLG, KLF4, KMT2A, KMT2E, KMT5A, KRAS, LAMA5, LATS1, LATS2, LBP, LBX1, LCK, LDB1, LEF1, LEP, LGALS1, LHCGR, LIF, LIG4, LIMK1, LPAR2, LPAR3, LRP1, LRP4, LRP5, LRP6, LRP8, LRRK2, LYN, MAD2L1, MAD2L2, MALT1, MAP1B, MAP2K1, MAP2K2, MAP2K3, MAP2K6, MAP2K7, MAP3K1, MAP3K11, MAP3K13, MAP3K20, MAP3K5, MAP3K7, MAPK1, MAPK11, MAPK14, MAPK3, MAPK7, MAPK8, MAPK8IP2, MAPK9, MAPKAPK2, MAPKAPK3, MAPT, MAS1, MDFI, MDFIC, MDM2, MECOM, MED1, MEF2C, MEN1, MESP1, MIB1, MIF, MLXIPL, MMP14, MNAT1, MRE11, MS4A2, MSH2, MSX1, MSX2, MTDH, MTOR, MUL1, MUSK, MYD88, MYF6, MYH6, MYH9, MYLK3, MYOCD, MYOD1, NBN, NCK1, NCK2, NCKAP1L, NCOR1, NDFIP1, NDUFA13, NEDD4, NEUROD1, NF1, NF2, NFKB1, NFKBIA, NGF, NGFR, NHERF1, NIPBL, NKX2-1, NKX2-5, NKX3-1, NKX6-1, NKX6-2, NLRC5, NLRP12, NME1, NOD1, NOD2, NODAL, NOG, NOS3, NOTCH1, NOTCH2, NOTCH3, NOTCH4, NPM1, NPR1, NPTN, NPY1R, NR0B1, NR1H2, NR1H3, NR2E3, NR2F1, NR2F2, NR3C1, NR4A2, NRAS, NRG1, NRP1, NSD1, NTF3, NTN1, NTRK1, NTRK3, NUP62, OGT, ONECUT1, ONECUT2, OPRM1, OSM, OSR1, OTX2, OVOL2, P2RX1, P2RX4, P2RX7, P2RY1, P2RY2, PAFAH1B1, PAK1, PAK2, PARD3, PAWR, PBX1, PCGF2, PCSK9, PDCD10, PDE3B, PDGFA, PDGFB, PDGFRA, PDGFRB, PDPK1, PEBP1, PF4, PGR, PHB1, PHF8, PHIP, PIAS1, PIAS2, PICK1, PIK3CA, PIK3CB, PIK3R1, PIM1, PINK1, PKN1, PLA2G1B, PLA2G4A, PLCB1, PLCE1, PLCG1, PLCG2, PLD2, PLEK, PLK1, PLPP1, PLPP3, PLXNA3, PML, POU3F3, POU4F1, PPARA, PPARD, PPARG, PPARGC1A, PPM1A, PPP2CA, PPP2R1A, PPT1, PRDM16, PRICKLE1, PRKAA1, PRKAA2, PRKACA, PRKACB, PRKACG, PRKAG1, PRKAG2, PRKAR1A, PRKAR1B, PRKAR2A, PRKAR2B, PRKCA, PRKCB, PRKCD, PRKCE, PRKCG, PRKCI, PRKCQ, PRKCZ, PRKDC, PRKN, PRLR, PRMT2, PRNP, PROK2, PROX1, PRRX1, PSEN1, PSEN2, PSMA6, PSMB4, PSMB8, PSMC3, PSMC4, PSMC5, PSMD10, PSMD9, PTCH1, PTEN, PTGS2, PTH, PTHLH, PTK2B, PTPA, PTPN1, PTPN11, PTPN6, PTPRC, PTPRF, PTPRG, PTPRJ, PTPRK, PTPRM, PTPRU, PXN, RAC1, RAD50, RAF1, RAG1, RAN, RAP2A, RARA, RARG, RB1, RBM15, RBP4, RBPJ, RELA, RELN, RET, RFX3, RHOA, RHOB, RHOC, RHOG, RHOQ, RIPK1, RIPK2, RITA1, RNF20, RNF6, ROBO1, ROBO2, ROCK1, ROR2, RPS27A, RPS6KA3, RPS6KA5, RPS6KB1, RTN4, RUNX1, RUNX2, RXRA, RYK, S100A7, S1PR1, SALL1, SATB2, SCARB1, SCG2, SCRIB, SDC4, SDCBP, SELE, SELP, SEMA3A, SEMA3F, SEMA4D, SEMA7A, SERPINE1, SERPINE2, SERPINF1, SET, SETDB2, SFRP1, SFRP2, SFRP4, SFRP5, SFTPD, SHC1, SHH, SIAH2, SIK1, SIRT1, SIRT2, SIX1, SKI, SKIL, SLC11A1, SLC11A2, SLIT1, SLIT2, SLIT3, SMAD1, SMAD2, SMAD3, SMAD4, SMAD6, SMAD7, SMARCA2, SMARCA4, SMO, SMYD2, SNAI1, SNCA, SNX6, SOCS1, SOCS3, SOD1, SORBS1, SORT1, SOX15, SOX17, SOX18, SOX2, SOX5, SOX8, SOX9, SP100, SPAG9, SPHK1, SPHK2, SPN, SPRY1, SPRY2, SQSTM1, SRC, SRCIN1, SRF, STAT1, STAT3, STAT5A, STAT5B, STING1, STK11, STK3, STK4, STRADA, STRADB, SUFU, SUMO1, SUZ12, SYK, SYNJ1, TAB1, TAB2, TAB3, TACR1, TAF1, TAF7, TAF9, TAOK2, TBL1XR1, TBX3, TBX5, TCF3, TCF7L2, TEK, TERF1, TERF2, TFAP4, TGFA, TGFB1, TGFB1I1, TGFB2, TGFB3, TGFBR1, TGFBR2, TGFBR3, THBS1, THBS4, THRA, THRB, THY1, TICAM1, TIE1, TIMP1, TIRAP, TLR2, TLR3, TLR4, TLR6, TLR9, TNF, TNFAIP3, TNFRSF11A, TNFRSF12A, TNFRSF1A, TNFRSF4, TNFSF11, TNFSF15, TNFSF4, TNIK, TNKS, TP53, TP63, TP73, TPM1, TRAF2, TRAF3, TRAF4, TRAF6, TRAF7, TRIB1, TRIB2, TRIB3, TRIM16, TRIM24, TRIM28, TRIP6, TRPV1, TRPV4, TSC1, TSC2, TSPO, TSPYL2, TTK, TTN, TULP3, TWIST1, UBA52, UBB, UBC, UBE2B, UBE2C, UBE2D1, UBE2E1, UBE2I, UBE2N, UCHL1, UCN, UHMK1, ULK1, USP2, VAV2, VAV3, VCP, VDR, VEGFA, VEGFB, VEGFC, VEGFD, VHL, VTN, WNT1, WNT10A, WNT10B, WNT11, WNT16, WNT2, WNT2B, WNT3, WNT4, WNT5A, WNT5B, WNT6, WNT7A, WNT7B, WNT8A, WNT8B, WNT9A, WNT9B, WT1, WWTR1, XRCC5, YBX3, YWHAB, YWHAE, YWHAG, YWHAH, ZBTB16, ZEB2, ZFHX3, ZFPM2, ZGPAT, ZNF675

Column: pone.0073484.nxml--Unnamed_0
Caption: mutations in the COSMIC database. In total, 11 genes were identified (P < 0.02, **Table 1**)  List of the identified possible cancer-related genesGeneEGFR†KRAS†TNNTP53†PREX1DNAH7FSTL5NRXN3PREX2FER1L6COL22A
Genes (10): DNAH7, EGFR, FER1L6, FSTL5, KRAS, NRXN3, PREX1, PREX2, TNN, TP53
